Paper: PMC5510672
Gene lists read by software from the paper's tables and supplementary files (Rummagene). Names were converted to human gene symbols, whatever the organism studied; row order is not kept.

Column: scd.2017.0017.nxml-Table-Antibody
Caption: DAPI (Sigma-Aldrich, St Louis, MO). Primary antibodies used in the study are listed in **Table 1**  List of Antibodies Used in This StudyCD29CD44CD73CD90CD105CD144CD146NG2αSMA
Genes (7): CD44, CDH5, CSPG4, ITGB1, MCAM, NT5E, THY1
